Source: Rummagene, which extracts columns of genes from supplementary tables. Genes are given as human symbols even where the study used another organism, and not in the table's order.

Genes (5): SPARC, QPCT, PSMA1, ADK, MB
Column: pone.0246508.s003.xlsx-S1_Table-Province_Territory_State
Caption: in Fairbanks, Alaska, were also examined. Full details of all isolates are provided in **S1 Table**  List of all samples included in rabies virus sequence characterisation.(XLSX)  Click here for additional data file

Paper: PMC7886166
